Paper: PMC6735884
Source: Rummagene, which extracts columns of genes from supplementary tables. Genes are given as human symbols even where the study used another organism, and not in the table's order.

Column: kfz142_supplementary_data.docx-0-Protein_name_Olink
Caption: in this study was n = 116 chimney sweeps and n = 125 controls (**Supplementary Figure 1**)  Click here for additional data file
Genes (65): TF, TEK, REN, PTX3, MMP12, LPL, CCL17, THBS2, PRSS8, IL17D, IL36R, IDUA, VEGFD, PRELP, CD40LG, AGRP, IL1RN, TNFRSF11A, AMBP, THPO, DECR1, PDCD1LG2, SOD2, XCL1, CXCL1, ACE2, MERTK, CTSL, IL4R, GLO1, TNFRSF10A, CCL3, HMOX1, SERPINA12, CEACAM8, ADM, CTRC, TNFRSF10B, IL18, MMP7, CA5A, STK4, DCN, BOC, KITLG, IKBKG, TGM2, SRC, VSIG2, ANGPT1, CD4, PRSS27, CD84, PGF, SPON2, IL6, HAVCR1, FABP2, MARCO, PAPPA, SELPLG, ADAMTS13, TNFRSF13B, LEP, SORT1

Column: kfz142_supplementary_data.docx-0-Gene_symbol
Caption: in this study was n = 116 chimney sweeps and n = 125 controls (**Supplementary Figure 1**)  Click here for additional data file
Genes (90): MMP12, MARCO, SOD2, CCL17, HAO1, TEK, ITGB1BP2, LEP, CTSL, HBEGF, DECR1, IL1RN, SERPINA12, PRELP, TNFRSF10B, FGF23, CD4, AMBP, LPL, IL16, AGER, TGM2, BOC, FABP2, IL18, PRSS8, LGALS9, PRSS27, CXCL1, SLAMF7, F3, SRC, IL6, CCL3, VSIG2, IDUA, GH1, DCN, IL17D, HMOX1, PAPPA, PDCD1LG2, NPPB, HSPB1, FCGR2B, THBD, TNFRSF10A, AGRP, IL4R, ANGPT1, ADAMTS13, GDF2, PARP1, STK4, PIGR, THBS2, XCL1, MERTK, CD84, ACE2, DKK1, PGF, TNFRSF11A, MMP7, GLO1, F2R, SELPLG, KITLG, ADM, CTRC, SPON2, SORT1, OSCAR, IL36R, CD40LG, FGF21, FABP6, BMP6, CEACAM8, VEGFD, PTX3, CA5A, TNFRSF13B, FST, THPO, HAVCR1, PDGFB, OLR1, REN, IKBKG

Column: kfz142_supplementary_data.docx-1-Unnamed_0
Caption: in this study was n = 116 chimney sweeps and n = 125 controls (**Supplementary Figure 1**)  Click here for additional data file
Genes (35): PTX3, TNFRSF11A, TNFRSF10B, AMBP, SPON2, TGM2, HMOX1, GLO1, CXCL1, KITLG, THPO, BOC, AGRP, LEP, THBS2, MARCO, SORT1, DECR1, CCL17, IKBKG, MERTK, TNFRSF13B, XCL1, SOD2, TEK, STK4, IL4R, ADAMTS13, IL17D, TF, CD4, PRSS27, PAPPA, ANGPT1, IL27

Column: kfz142_supplementary_data.docx-1-Unnamed_5
Caption: in this study was n = 116 chimney sweeps and n = 125 controls (**Supplementary Figure 1**)  Click here for additional data file
Genes (31): CA5A, IL6, FABP2, VEGFD, HAVCR1, CD40LG, IL18, IL1RN, SERPINA12, PRELP, CD84, ACE2, PRSS8, IL36R, CTSL, MMP12, DCN, VSIG2, SELPLG, REN, LPL, CCL3, TNFRSF10A, PGF, IDUA, PDCD1LG2, CTRC, MMP7, ADM, CEACAM8, SRC

Column: kfz142_supplementary_data.docx-3-Unnamed_0; kfz142_supplementary_data.docx-4-Unnamed_0
Caption: in this study was n = 116 chimney sweeps and n = 125 controls (**Supplementary Figure 1**)  Click here for additional data file
Genes (66): XCL1, SERPINA12, IKBKG, MMP12, ANGPT1, TGM2, CEACAM8, TEK, REN, ADAMTS13, PTX3, SOD2, CCL17, MARCO, PAPPA, TF, VSIG2, IL6, DCN, CD84, MMP7, TNFRSF10A, STK4, KITLG, HAVCR1, IL4R, FABP2, ADM, SORT1, IL18, TNFRSF11A, PRELP, PRSS8, AGRP, PGF, TNFRSF10B, IDUA, HMOX1, IL36R, LPL, ACE2, CTRC, TNFRSF13B, PDCD1LG2, CXCL1, SELPLG, VEGFD, SPON2, THPO, DECR1, IL27, AMBP, CTSL, LEP, SRC, CCL3, CA5A, MERTK, CD4, BOC, CD40LG, THBS2, PRSS27, IL1RN, GLO1, IL17D

Column: kfz142_supplementary_data.docx-5-Unnamed_0
Caption: in this study was n = 116 chimney sweeps and n = 125 controls (**Supplementary Figure 1**)  Click here for additional data file
Genes (67): SLAMF7, TNFRSF11A, IKBKG, LEP, TNFRSF10B, SERPINA12, SELPLG, CD40LG, IL17D, PGF, IL36R, STK4, IL4R, ADM, PTX3, CTSL, SOD2, ACE2, CEACAM8, GLO1, TEK, HMOX1, CTRC, TNFRSF10A, VSIG2, CCL17, FABP2, IL1RN, AMBP, SPON2, MMP7, SRC, IDUA, THPO, PDCD1LG2, CA5A, CD84, REN, CXCL1, PRSS8, TNFRSF13B, HAVCR1, CD4, MMP12, IL6, LPL, ADAMTS13, XCL1, PRELP, PRSS27, AGRP, MARCO, IL18, CCL3, KITLG, PAPPA, ANGPT1, VEGFD, TF, DECR1, BOC, IL27, MERTK, SORT1, THBS2, TGM2, DCN

Column: kfz142_supplementary_data.docx-6-Unnamed_0; kfz142_supplementary_data.docx-9-Homocysteine; kfz142.nxml--Unnamed_0
Caption: in this study was n = 116 chimney sweeps and n = 125 controls (**Supplementary Figure 1**)  Click here for additional data file
Genes (19): PRSS27, IL27, IL17D, AGRP, GLO1, SOD2, CXCL1, TGM2, TF, ANGPT1, MERTK, SPON2, BOC, TNFRSF11A, STK4, TEK, SORT1, IKBKG, MARCO
